Paper: PMC8933589
Source: Rummagene, which extracts columns of genes from supplementary tables. Genes are given as human symbols even where the study used another organism, and not in the table's order.

Column: 41598_2022_Article_8274.nxml--Gene_symbol
Caption: the plug-in CytoHubba (Fig. 3a). After the intersection of the UpSet diagram was determined, **1**  The details of the hub genesCYBBLAPTM5CSF1RHCKITGAMCD86C1QAITGB2PTPRCCTSSLCP2CD53
Genes (12): CSF1R, HCK, LAPTM5, LCP2, ITGAM, ITGB2, CD86, CD53, CYBB, CTSS, PTPRC, C1QA
